Source: Rummagene, which extracts columns of genes from supplementary tables. Genes are given as human symbols even where the study used another organism, and not in the table's order.

Genes (5): SP1 SP2 SP4 SP5 SP6
Column: 41467_2025_66095_MOESM1_ESM.pdf-4-Unnamed_0

Paper: PMC12717099
